Paper: PMC8256232
Gene lists read by software from the paper's tables and supplementary files (Rummagene). Names were converted to human gene symbols, whatever the organism studied; row order is not kept.

Column: 12967_2021_2965_MOESM1_ESM.docx-3-gene_symbol
Caption: A certain proportion of COVID-**1**  Additional file 1: Figure S1. Bronchoalveolar single-cell expression of immunoproteasome-related markers in COVID-19 patients. Figure S2. Bronchoalveolar single-cell expression of CD163 and its correlation with the expression of immunoproteasome-related markers in COVID-19 patients. Figure S3. Unsupervised clustering of 20 ethnic groups into larger world regions (Africa, Asia, and the Europe/America world) based of the prevalence of 69 HLA-A,B,C alleles. Figure S4. Random Forest validation of population clustering in world regions (Africa, Asia, and Europe/Americas, world) based on the prevalence of 69 HLA-A,B,C alleles. Table S1. Table of univariate analysis of admission symptoms for COVID-19 patients in the transcriptome GSE150316 cohort according to their stratification with low and high levels of SARS-COV2 detected in lung tissue; Table S2. Table of univariate analysis of preexisting disease for COVID-19 patients in the transcriptome GSE150316 cohort according to their stratification with low and high levels of SARS-COV2 detected in lung tissue; Table S3. Table of univariate analysis for treatment intervention for COVID-19 patients in the transcriptome GSE150316 cohort according to their stratification with low and high levels of SARS-COV2 detected in lung tissue; Table S4. Table of genes implicated in MHC class I antigen presentation whose upregulation in the lungs of COVID-19 patients reflected the amount of SARS-CoV-2 virus detected in the tissue. Table S5. Genes identified as significant in the PSMB8-defined cell trajectory of CD14+/CD68+ bronchoalveolar cells from COVID-19 patients. Table S6. Prevalence of the 69 most-frequent HLA-A,B,C alleles in 20 ethnicities with a worldwide distribution (USA NMDP bone marrow registry). Table S7. List of SARS-CoV-2 protein sequences used for immunoinformatics predictions of MHC class I binding. Table S8. Predicted MHC class I binding events between the SARS-CoV-2 immunopeptidome and 69 most prevalent alleles of HLA-A,B,C. Table S9. The number of 9-mer peptides bound by each HLA allele, grouped by the strength of binding
Genes (73): B2M, BTK, CALR, CD14, CHUK, CTSL, CTSS, CYBB, FCER1G, FCGR1A, HFE, HLA-A, HLA-B, HLA-C, HLA-E, HLA-F, HLA-G, IDE, IKBKB, IKBKG, ITGAV, ITGB5, LY96, MRC2, PDIA3, PSMA1, PSMA2, PSMA3, PSMA4, PSMA5, PSMB1, PSMB10, PSMB3, PSMB4, PSMB5, PSMB6, PSMB8, PSMB9, PSMC1, PSMC3, PSMC6, PSMD1, PSMD10, PSMD12, PSMD13, PSMD14, PSMD2, PSMD3, PSMD7, PSMD8, PSME1, PSME2, PSMF1, RPS27A, SEC22B, SEC23A, SEC24A, SEC24B, SEC24C, SEC24D, SEC31A, SEC61A1, SEC61A2, SEC61B, SEC61G, STX4, TAP1, TAP2, TAPBP, TLR2, TLR4, UBC, VAMP3

Column: 12967_2021_2965_MOESM1_ESM.docx-4-gene_names
Genes (98): ACOT2, AGRP, ALDH2, APOC1, APOE, C1QB, C1QC, CALHM6, CAPG, CCL2, CCL3, CCL3L1, CCL4, CCL4L2, CCL7, CCL8, CD68, CES1, CLU, COMT, CXCL11, CXCL2, CXCL3, CXCL8, CXCL9, CYP27A1, DUSP1, EMP1, FABP4, FCN1, FN1, FOS, FOSB, GCHFR, GPNMB, GRN, HAMP, HLA-C, HLA-DQA2, HMOX1, IDO1, IER3, IFI27, IFIT2, IL1R2, IL1RN, JUN, KLF4, KLHDC8B, LAMP1, LGALS3BP, LGMN, MARCO, MCEMP1, MDK, MME, MT-CO2, MT-CYB, MT-ND3, MT-ND4, MT1G, MT1M, MT2A, NFKBIA, NUPR1, OAS1, PLAAT3, PLD3, PLIN2, PPIC, RBP4, RGCC, RMDN3, RNASE1, S100A10, S100A12, S100A4, S100A8, S100A9, SCD, SCGB1A1, SCGB3A1, SDS, SERPING1, SGK1, SLPI, SPP1, SRGN, TAOK1, TIMP1, TNFSF13, TREM2, TUBA1B, TUBB, VAMP5, WARS1, WFDC2, ZFP36
